Paper: PMC9135576
Gene lists read by software from the paper's tables and supplementary files (Rummagene). Names were converted to human gene symbols, whatever the organism studied; row order is not kept.

Column: JIR2022-2039447.nxml--Description
Caption: accessed the GEPIA database. Correlations between PDLIM3 expression and the above markers in GEPIA (**Table 3**)  Correlation analysis between PDLIM3 and related gene markers of macrophage, dendritic cell, and Treg in GEPIATumorRTAMCD68IL10M2 macrophageVSIG4MS4A4ADendritic cellHLA-DQB1HLA-DRAHLA-DPA1BDCA-1 (CD1C)BDCA-4 (NRP1)CD11c (ITGAX)TregCCR8STAT5BTGFβ (TGFB1)
Genes (10): CCR8, CD68, HLA-DPA1, HLA-DQB1, HLA-DRA, IL10, MS4A4A, STAT5B, STIM1, VSIG4
